Gene lists read by software from the paper's tables and supplementary files (Rummagene). Names were converted to human gene symbols, whatever the organism studied; row order is not kept.

Genes (8): ADRB2, BBS9, COL2A1, EDDM3B, FCER2, GSDMB, MMP9, VEGFA
Column: pgpm-13-89.nxml--Gene_Nearest_Gene
Caption: been performed to evaluate the influence of genetic variants on treatment response to ICS (**Table 2**)  Summary of the Genetic Associations with Inhaled Corticosteroids Response Described in Pharmacogenetic StudiesADRB2GSDMBIL1LR1FCER2MMP9VEGFACOL2A1APOBEC3B-APOBEC3CL3MBTL4-ARHGAP28EDDM3BBBS9

Paper: PMC7090194
